Paper: PMC2910759
Gene lists read by software from the paper's tables and supplementary files (Rummagene). Names were converted to human gene symbols, whatever the organism studied; row order is not kept.

Column: v1.xml-Table_1-Gene_Symbol; v1.xml-Table_3-Unnamed_0; v1.xml-Table_4-Unnamed_0
Genes (44): ACTB, ALOX5, APP, B2M, CCL2, CCL5, CD163, CD36, CD40, CD40LG, CD69, FCER1A, FGFR1, GAPDH, GP1BA, GSTP1, ICAM1, IFIT1, IFNG, IL1R1, IL6, IL6R, ITGA2B, MIF, MPO, NFKB1, OR10J1, P2RY12, PF4, PLA2G7, PTGER2, PTGS1, PTGS2, PTPN1, PTPRN2, S100A9, SELENBP1, SELP, SERPINB9, TLR2, TLR4, TNF, TNFRSF11B, TNFRSF1B
